Gene lists read by software from the paper's tables and supplementary files (Rummagene). Names were converted to human gene symbols, whatever the organism studied; row order is not kept.

Genes (5): CXCL5, TNFSF11, KITLG, CCL23, CCL11
Column: ijms-24-05022.nxml--Target_Protein
Caption: but without DIE. The proteins that differed significantly between these groups are summarized in **Table 3**  Proteins that were significantly increased or decreased in patients with deep-infiltrating endometriosis (DIE) compared to endometriosis patients without DIEPLASMACCL11TRANCEPERITONEAL FLUIDCCL23SCFCXCL5

Paper: PMC10003683
